Paper: PMC10800054
Source: Rummagene, which extracts columns of genes from supplementary tables. Genes are given as human symbols even where the study used another organism, and not in the table's order.

Column: 12967_2024_4899_MOESM2_ESM.xlsx-Table_S1-Table_S1_The_primers_applied_in_qRT-PCR
Genes (7): APOOL BNIP3 F2RL2 GAPDH HINT3 PTGES3 RTN3

Column: 12967_2024_4899_MOESM2_ESM.xlsx-Table_S5-Unnamed_8
Genes (6): APOOL BNIP3 F2RL2 HINT3 PTGES3 RTN3
